Source: Rummagene, which extracts columns of genes from supplementary tables. Genes are given as human symbols even where the study used another organism, and not in the table's order.

Genes (68): ABL1, AFF1, AHI1, AKT1, AMER1, ATF4, BAALC, BRCA1, CALR, CAMLG, CBL, CDK4, CDK6, DAPK1, DDX10, DMTF1, EGR1, ETV5, FAS, FKBP5, FUT1, GABPA, GADD45B, GRB2, HAX1, HBP1, HDAC1, HDAC2, HHEX, HMMR, IKBKG, JUN, KITLG, KMT2E, L3MBTL1, MAP2K2, MAP3K8, MAPK1, MLLT11, MRTFA, MYADM, MYD88, NPM1, PCM1, PER2, PIK3R3, PLAUR, PLEKHG2, PLSCR1, PRKDC, RAD51, RBM15, SARNP, SEPTIN6, SHC1, SMAD3, SMARCB1, SMPD1, SOD1, SP1, SSX2IP, STAT3, TCERG1, TNF, TPT1, VAV1, YWHAH, ZFP36
Column: gb-2009-10-4-r41-S2.xls-Sheet1-Unnamed_1
Caption: an Excel table listing myeloid related genes within predicted EGR-1 targets (Additional data file **2**)  Additional data file 2Myeloid related genes within predicted EGR-1 targets  Click here for file

Genes (59): ABCA1, ABHD2, ACAD9, ARL4A, ATAD2, BCLAF1, CD164, CDCA2, CDKN3, CLK4, CNBP, CNPY1, CNPY3, CYP51A1, DAZL, DIRAS3, DND1, EGR2, GCLC, GPX3, GUK1, H2AZ2, HMGCS1, HNRNPK, IDS, IFNGR1, IMPDH2, JUP, KDM3A, KIF15, KIF20A, KIF2C, LAPTM4A, LIG1, MCM6, NAB1, NAB2, NASP, NFYA, NOLC1, NRXN1, NUP133, PCM1, PLAUR, PNRC1, PPP1R35, PTP4A1, QRICH1, RAPGEF6, RIF1, RNF168, SLC4A7, TAF6, TBC1D19, TBC1D2, TM2D2, TMEM97, TMT1B, UBP1
Column: gb-2009-10-4-r41-S9.xls-S_4-List_of_Real-time_PCR_Primers_for_ChIP_samples
Caption: (Additional data file 3); PowerPoint Venn diagrams of the overlaps between EGR-1 binding sites, H3K**9**  Additional data file 9Real-time PCR primers for ChIP samples  Click here for file

Paper: PMC2688932
